Gene lists read by software from the paper's tables and supplementary files (Rummagene). Names were converted to human gene symbols, whatever the organism studied; row order is not kept.

Genes (13): ARID3A BCL3 EGR1 EZH2 FOXM1 KDM5B MBD4 SETDB1 SMARCB1 STAT1 STAT3 TF TFAP2C
Column: tpj201574x15.docx-0-Unnamed_1
Caption: Click here for additional data file

Genes (89): ARID3A ATF2 BATF BCL3 BHLHE40 CBX3 CEBPB CHD1 CHD2 CTCF E2F1 E2F6 EBF1 EGR1 ELF1 EP300 EZH2 FOS FOSL2 FOXA1 FOXA2 FOXM1 FOXP2 GABPA GATA1 GATA2 GTF2F1 HDAC1 HDAC2 HMGN3 HNF4G IKZF1 IRF1 JUN JUND KDM5B MAFF MAFK MAX MAZ MBD4 MTA3 MXI1 MYC NFATC1 NFIC NFYB NR2F2 NR3C1 PAX5 PHF8 PML POLR2A POLR3A POU2F2 RAD21 RBBP5 RELA REST RFX5 RUNX3 SETDB1 SIN3A SMARCA4 SMARCB1 SMARCC1 SMC3 SPI1 STAT1 STAT3 STAT5A TAF7 TBL1XR1 TBP TCF3 TCF7L2 TEAD4 TFAP2A TFAP2C TRIM28 USF1 WRNIP1 YY1 ZBTB33 ZBTB7A ZKSCAN1 ZNF143 ZNF263 ZNF274
Column: tpj201574x12.docx-0-TF
Caption: Click here for additional data file

Genes (14): CBX3 CHD1 E2F6 ELF1 HDAC1 HMGN3 HNF4G MYC NR2F2 POU2F2 RBBP5 STAT1 TEAD4 ZNF263
Column: tpj201574a.nxml--TF
Caption: for various reasons. For the anthracyclines, these criteria yielded 14 TFs, as shown in **Table 4**  Shown are the functional validation results for 14 TFs enriched for either anthracycline drug, epirubicin (EPI) or doxorubicin (DOX) at FDR ≤0.1 and P-value ≤0.05CBX3CHD1E2F6ELF1HDAC1HMGN3HNF4GMYCNR2F2POU2F2RBBP5STAT1TEAD4ZNF263

Genes (24): ATF2 CEBPB CHD1 CTCF ELF1 EP300 FOS FOSL2 FOXA1 FOXM1 HMGN3 MTA3 MYC NFATC1 NFIC POLR2A RBBP5 RELA RUNX3 SETDB1 SPI1 STAT5A WRNIP1 ZNF263
Column: tpj201574x13.docx-0-TF
Caption: Click here for additional data file

Genes (25): ARID3A BATF BCL3 CHD2 E2F6 EBF1 EGR1 EZH2 GATA1 GATA2 JUN JUND MAFK MAX MAZ MBD4 PAX5 PHF8 PML POU2F2 SMARCB1 STAT1 TEAD4 TFAP2C USF1
Column: tpj201574x13.docx-0-TF_1
Caption: Click here for additional data file

Genes (24): BHLHE40 FOXA2 FOXP2 HNF4G IKZF1 IRF1 KDM5B MAFF MXI1 NFYB NR2F2 POLR3A RAD21 REST RFX5 SIN3A SMC3 STAT3 TAF7 TBL1XR1 TBP TCF3 TCF7L2 YY1
Column: tpj201574x13.docx-0-TF_2
Caption: Click here for additional data file

Genes (16): CBX3 E2F1 GABPA GTF2F1 HDAC1 HDAC2 NR3C1 SMARCA4 SMARCC1 TFAP2A TRIM28 ZBTB33 ZBTB7A ZKSCAN1 ZNF143 ZNF274
Column: tpj201574x13.docx-0-TF_3
Caption: Click here for additional data file

Paper: PMC4848185
